Paper: PMC8106578 (part 1 of 2)
Gene lists read by software from the paper's tables and supplementary files (Rummagene). Names were converted to human gene symbols, whatever the organism studied; row order is not kept.

Column: 18_2021_3822_MOESM2_ESM.xlsx-Sheet1-Summary
Caption: Supplementary file2 (XLSX 141 KB)
Genes (449): RPS6, PLCB3, NUDT19, IFFO2, CD3D, CD52, BLOC1S6, MCOLN2, DHRS3, BOLA1, GPR150, PFAS, CD226, TBC1D8, ZNF169, TMEM134, GAPDH, PLA2G15, CCL5, PRPF38B, DBF4B, ZNF496, TTC21A, BCL2L2, IL1R2, H2AC7, SMS, CAPN10, ZNF675, NRIP1, SUMF1, HES4, TIGIT, FXYD5, H3C11, APBA3, ALDH3B1, LILRB2, MERTK, SIDT2, RPL21, HEXD, KDM5D, SCMH1, SLC37A2, S100A9, SORL1, COX5A, HLA-DQB1, CD109, MPO, NCAPH2, FGF11, RRP12, RPL37, FLNB, RPL23A, PICK1, RAD23B, ZNF615, EIF3L, RPS5, PIP5K1C, RPL18A, DXO, MAGEF1, FSD1, ITGAX, OASL, RIN2, TEN1, HINT1, SMIM20, H4C1, LCK, H4C5, ABCC3, EPHB3, ETV7, MARCKSL1, GTF2IRD2B, P2RY10, ZNF732, POU6F1, F5, SLC30A4, SLC16A1, PPM1K, IKBKB, TMEM123, DGCR6L, GAS2, IFIT2, CIMAP1B, NDUFS5, LAGE3, USP9Y, ATP5PD, DDOST, PYHIN1, JAK3, RIOX1, ZNF736, C2CD2L, HBA2, GALNT2, EGR1, H3C1, TRPM4, MIIP, DBNDD2, CFD, TMEM71, NFKBIZ, TAF15, ZNF517, TFAP4, ACADS, TRMT1, RPL4, BSCL2, CMC1, KLHL6, GPX1, HSP90B1, ZAP70, TFAP2E, ATP13A1, TUBGCP4, S100A8, ZKSCAN1, CD3G, RPSA, TUBGCP2, RPS4Y1, H2BC15, MUS81, MOSPD2, PF4, SLC46A2, GPR137B, VRK2, RPL13A, TGIF2, TOMM20, SLC31A1, NUBP2, ARHGAP15, COMT, RPS3A, NOL12, PARP12, HLA-DPA1, FAM3A, RPL7, CORO1C, HLA-DPB1, PRR4, TRIB2, ADAR, ATF3, PNPT1, ZNF703, SFXN3, CLPTM1L, PYCARD, EPN2, PRSS57, GRHPR, SCCPDH, THAP8, LPIN2, CDKN1C, NUDC, LPCAT2, CDCA4, PACS2, FARSA, RPL10A, RPL35A, S100Z, RBM43, VIM, RPS18, CSF1R, SAT1, ARHGAP27, DNA2, CCDC85B, GLI1, ADCY3, TRIM11, ZNF81, PCK2, SCAP, HBA1, HK3, AKR1E2, NLE1, H4C11, CTNNB1, DYNC1H1, ZNF425, RPS25, RPL34, MYOM2, VPS25, ISG15, SLC2A6, LY6E, RPS2, MVB12A, CCAR2, LITAF, SLC7A7, S100A12, UBXN2A, CTSG, RNF40, CMTR1, PLAAT5, CD7, ANXA1, KLRG1, RPS12, RNF11, B2M, WDR1, AIM2, DNAJC5, TPBGL, CD68, SLC16A4, MT1E, IGFBP6, CLEC16A, SLC67A1, IFITM3, HPS1, NSUN4, TMEM141, SGSM3, SPARC, ALDH4A1, PPP2R3B, DGKA, RUMY4, RPLP0, UVSSA, SLC28A3, H2BC17, HBB, ILKAP, MRRF, SUMO1, CST3, KCNA3, HOXA10, NELFA, BRF1, TMEM176B, HESX1, P2RY8, CPNE1, ALAS1, GABRR1, ZNF519, NPHP4, GAA, TDRD9, IFIT1, XPNPEP1, ST14, CDC34, HOXA1, SFMBT2, KLHL42, MS4A6A, SLC68A1, H3C4, SLC25A6, USP44, CAND2, BPHL, R3HDM1, CLEC4F, HLA-DQA1, TCL1A, DHDDS, RPL6, CHCHD7, RPS27, ZNHIT2, RNASE2, MACF1, SP2, RPS13, PABPC1, NEIL1, SOCS7, DYNLRB1, RIN1, H3C13, DHRSX, PRLR, HEXIM1, RPS4Y2, LYPD2, GTPBP6, ARHGAP4, RPL8, RPS23, RANBP2, PPBP, PCDHGB5, RIGI, PTK2, NFRKB, CTSL, ASMTL, USP18, F13A1, LAPTM4B, UBXN11, PPP1R13L, R3HDM4, SCYL1, TOR1B, RPL14, PADI2, EEF1B2, HERC6, H3C10, MICOS13, ZNF583, GRAMD1B, MRAS, RNF144B, MS4A7, ZNF69, SDF4, NUDT18, SAMD3, NUDT16, ANTKMT, RBM14, RAB11FIP5, SFXN5, MAP4K3, RPS3, MAFB, MT2A, ZNF90, KAT2A, ABTB2, EIF2AK4, CORO1B, AKAP17A, C4BPA, CTIF, EXOSC1, NDST2, H4C16, CMTM3, RPL3, HLA-DMA, LILRA1, ISOC2, GPATCH2L, ZFY, MYCL, ZNF347, ZNF200, LRWD1, MRPL14, AGRN, DGCR6, CD74, MARCHF6, CD99, GFRA2, DUS1L, CLPP, MS4A4A, DHRS13, PTGES2, H4C12, NHERF1, ICMT, GNAI1, RPL13, TBC1D12, EXD3, HLA-DRB5, PGP, CKB, SPATA6, SLBP, ZNF532, LEP, CSF2RA, RPS4X, TMEM63C, DDX3Y, IL15, ZNRF1, CASP7, WBP11, ZC3HC1, RNF207, EIF1AY, ALCAM, MACROH2A2, GNB5, CYP4F3, PFKFB4, ETFB, B3GNT5, ZNF841, MROH6, MARCO, RTKN2, RPS14, HMOX1, CCDC102B, TMTC1, RPS15, RPL36, SYNE3, ATF5, VASP, SHFL, NCKIPSD, IL3RA, LSP1, FOXN3, NCOA4, RPS29, MAP1LC3A, LAG3, SPINDOC, HSH2D, RAB8A, CADM1, TTC9, MAPK8IP3, RASL11A, FLT3LG, RTCB

Column: 18_2021_3822_MOESM5_ESM.xlsx-Table_S4-LATE_gene_name
Caption: Supplementary file5 (XLSX 76 KB)
Genes (103): PADI2, PCDHGB5, MYCL, IL1R2, GPR150, RPL34, CD7, FLT3LG, HLA-DPA1, ZKSCAN1, NHERF1, MT2A, CLPTM1L, CTNNB1, PARP12, VASP, RANBP2, HLA-DPB1, RIGI, RPS12, USP18, CCL3, HLA-DRB5, PRLR, TCL1A, ATF3, ISG15, FXYD5, IFIT1, USP9Y, HERC6, TTC9, EGR1, CSF2RA, ANXA1, CTSL, ZAP70, CD74, CSF1R, LAGE3, MERTK, LYPD2, IFITM3, GPX1, CFD, TMEM176B, PPBP, TMTC1, SLC25A6, CDKN1C, JAK3, OASL, SLC67A1, GALNT2, LILRA1, CD3G, RPS29, LAG3, CCL5, ZNF703, NCOA4, MRAS, CD99, CD3D, P2RY10, MARCO, LY6E, MYOM2, MIIP, RPS5, SORL1, CADM1, ABCC3, RPL7, ABI3, LEP, MT1E, TGIF2, ALCAM, PFKFB4, RNASE2, FCER1G, HLA-DQB1, LITAF, PYHIN1, CLEC4F, PRSS57, CYP4F3, RPSA, LILRB2, CCDC85B, HLA-DQA1, PYCARD, RPL10A, KLRG1, IL15, RPS27, APBA3, ST14, TIGIT, RPS15, S100A12, EPSTI1

Column: 18_2021_3822_MOESM3_ESM.xlsx-Table_S2a_NK_cells_-_scRNAseq-LATE_gene_name
Caption: Supplementary file3 (XLSX 469 KB)
Genes (96): RPL3, CX3CR1, NKG7, CMC1, RPL23A, RPL21, FXYD5, LGALS1, CXCR4, HBA1, ZNF595, CCL4, RPS3, PYHIN1, RPS23, PABPC1, FBXO6, HLA-C, RPL7, RPS12, MT-ATP6, RPL10A, RPS2, JAK1, MT-ND3, PTGDR, LCK, CCL3, DDIT4, HLA-DRA, RPS15, CXXC5, CD160, PLEKHA1, VIM, CD3G, CLIC3, CD3D, KLRB1, AKAP17A, DUSP2, CCL5, ITGB2, RPL13, TC2N, RPS3A, RNF187, CD74, GZMB, STARD3NL, MYOM2, GLIPR2, ANP32A, RPS18, PREX1, SLC25A6, ABI3, FCER1G, ZFP36L2, PPP1R18, RPL18A, CD44, TIGIT, CCDC85B, RPS4X, SMS, RPS25, RPL13A, ASCL2, KLRG1, RPS6, CD247, SPON2, RPL8, RPS29, FASLG, CEBPD, CD2, LY6E, CD52, RPS14, P2RY8, RPL4, TXK, RPL14, PTGDS, MZT2A, CD99, RPLP0, SPN, RPS27, LGALS3, IGFBP7, RPL36, RPL34, XBP1

Column: 18_2021_3822_MOESM3_ESM.xlsx-Table_S2b_Monocytes-_scRNAseq-Table_S2b_LATE_genes_detected_in_monocytes_using_scRNAseq
Caption: Supplementary file3 (XLSX 469 KB)
Genes (46): MT1X, VNN2, EIF3L, HLA-DPB1, TMEM176B, RPSA, RETN, PLBD1, CD74, CST3, S100A12, PTP4A2, H4C3, HLA-DPA1, LSP1, RPLP0, HLA-DMA, S100A8, RPS5, B2M, LILRA3, IFITM3, GNLY, LY6E, RPL10A, HLA-DQB1, CD99, LYZ, CD52, PPBP, RPL6, EEF1B2, RPL3, PF4, S100A9, HLA-DQA1, IL32, RPS23, GNG11, CDC42EP3, LITAF, CSF2RA, HLA-DRB5, RPS13, SLC25A6, CTSS

Column: 18_2021_3822_MOESM3_ESM.xlsx-Table_S2c_B_lymph_-_scRNAseq-Table_S2c_LATE_genes_detected_in_CD19_B_lymphocytes_using_scRNAseq
Caption: Supplementary file3 (XLSX 469 KB)
Genes (163): TSPAN3, POLR2H, VDAC1, CMPK1, TAP1, KNOP1, PCID2, SSPN, LITAF, CDC42SE2, EIF4EBP1, CORO1C, SDCCAG8, PRPF38B, KLF6, KLF3, PLPP5, DESI1, TNFRSF13B, GPR160, KMT2A, HPS1, EIF3B, GIGYF2, SYNE2, ANAPC5, TGFB1, ATP6AP2, LGALS1, MPDU1, RNASET2, ITGB7, PRPS1, NEIL1, KRAS, YTHDF2, NCR3, APLP2, YBX3, PPM1B, PSMD11, UQCRC1, COTL1, SCAND1, BLCAP, PKM, SLC25A3, CRIP1, SYNRG, ROMO1, EPS15, FOXN3, ITSN2, ADAR, MPEG1, COL19A1, CBX5, BCAP31, SEC11C, GAPDH, PTPN18, SYF2, TPM3, DGLUCY, CAPN2, MCL1, PLAC8, CHCHD10, RUBCNL, SYTL1, P2RY8, CCDC191, GOSR1, UBXN4, CCDC50, ZNF428, SSU72, SUN2, ACSS1, LDHB, JCHAIN, NOSIP, MRPS21, GRN, ZMAT3, HSD17B10, AKNA, ANKRD12, ADRM1, AIM2, CD27, IL10RA, ELMOD3, CUEDC2, CDV3, PSMB10, PUM3, LTV1, LYN, PLP2, AKAP17A, IFT57, TSR2, TAF9, ZNG1F, TAF1D, RRAGC, DOP1B, ABI1, SMARCB1, MKNK2, TNFRSF1B, UIMC1, BAX, MRPS30, ATXN2, NCOR1, MIF4GD, RPA3, CD99, SNX29, CST3, LMO4, SIPA1L1, TZMP1, COA1, RPS27L, TCP1, IL10RB, INKA1, FNBP1, SDAD1, TRAF3IP3, SLC25A6, PCF11, ODC1, USF2, IL4R, TP53, SP140, PAN3, TKT, FBXO9, TCL1A, DDIT4, VAV3, RNH1, HPS4, TRAPPC2L, RECQL, CTSH, HEBP2, ITGB1, BIN3, RGS10, MZT2A, MRPL1, TMEM109, LSP1, ZPR1, ORC4, SMAD3, SOWAHD

Column: 18_2021_3822_MOESM3_ESM.xlsx-Table_S2d_T_lymph_-_scRNAseq-Table_S2d_LATE_genes_detected_in_CD4_T_lymphocytes_using_scRNAseq
Caption: Supplementary file3 (XLSX 469 KB)
Genes (49): TIGIT, CCL5, NAA10, PPBP, JPT1, ANXA1, H3-3A, GPX1, LAMTOR1, NCOA4, RBMS1, RNF11, HBB, HINT1, MKKS, TPM4, HBA1, ITGB1, RNF114, FRG1, ATM, NT5C3A, LST1, USP10, LDLRAP1, TGFB1, PTPN18, GSTO1, IL10RA, HBA2, SAT1, RTKN2, BIRC3, AIF1, SMC5, PYCARD, CD7, TESPA1, DYNLL1, SLC25A6, TSHZ2, ZNF101, RAB8A, ARL2BP, CD99, ARL6IP1, USP15, YWHAH, GYPC

Column: 18_2021_3822_MOESM3_ESM.xlsx-Table_S2e_NK_cells_-_RNAseq-Table_S2e_LATE_genes_detected_in_NK_cells_using_RNAseq
Caption: Supplementary file3 (XLSX 469 KB)
Genes (1397): HBB, LAMTOR4, DHX35, CCDC146, E2F3, GGT7, ISOC2, CBFA2T2, MPV17L2, EEF1AKMT2, ORC3, SPC24, SLC22A5, PADI2, AP3S1, BSCL2, FRMD4B, IZUMO4, LHPP, PYCR3, DMAC1, AKAP17A, HIVEP2, RFNG, TUT1, TM7SF2, NME3, FBXW5, RXRA, PAN3, ATP7A, LAG3, CHCHD7, EIF1AY, CDCA4, PPARGC1B, ING2, YPEL2, R3HDM1, ASL, RCSD1, PCBD2, RELT, UBE3D, IFI6, PGAM5, CCL3, TMEM176B, MFSD11, PTPN23, LAT, PELI2, SERTAD1, XPNPEP1, NRIP1, ARHGAP45, CEACAM4, COMTD1, NSUN4, SLC35A2, RSAD1, USP18, RBCK1, CREBL2, BBS1, ARID5A, CLCN2, PTPN22, TBC1D24, INTS12, ACADS, ELOB, CYC1, TRIM27, PPP4R1, ARHGAP27, CHLSN, MIER2, NUDT16, SIPA1L3, ABCD1, NIPAL3, TFAP2E, SMAD2, GUK1, SPINDOC, ELL3, IL13RA1, CTDNEP1, PAK4, COQ2, ASB6, SIDT1, SRR, MARCKSL1, CYP2U1, CHSY3, PTGES2, USP35, RNF123, HLA-DRA, PABPC1L, AGBL3, TLCD3A, BLOC1S4, TBC1D8, TSPAN32, ISG20, NFKBIZ, FRMD8, TRUB1, MIEN1, LRWD1, AMPD3, ANTKMT, ZNF30, CCR5, PDE4B, POLD4, STK16, TCF7L2, MERTK, SAMD3, DVL1, NDUFA10, SLC38A6, USP28, C2CD2L, CD83, TSEN2, STAP1, NOXA1, ZNF581, GPHRB, WAS, NSFL1C, PUM1, RNF139, CD244, ACOT8, DEGS1, C1QA, MIGA2, SULF2, ZNF732, ACOT7, ZNF84, VPS33A, EIF3G, MADD, FBP1, TOR1B, PDE8A, ABCC3, CDK7, HMBS, GRK2, REXO4, ZDHHC24, TMEM134, YY1AP1, ABR, AVL9, JOSD1, HSPA5, IFI27L2, UFSP1, TMEM204, PPP2R5C, PRSS23, ZDHHC12, SWSAP1, TOMM20, KAT2A, COMT, SP3, SLC17A9, CACFD1, COX18, AIP, SCML4, SCO2, CTNNBIP1, SAYSD1, ZNF837, UPF3A, TERF2IP, MITD1, ZDHHC20, ALDOC, NINL, LILRA1, PLA2G10, MAGIX, FGGY, PPP1R13B, TAF15, CPEB4, BCS1L, ADD3, SIRPA, H1-3, ADAT3, KXD1, SLC37A2, SLC24A4, H2BC17, GIPC3, TIFAB, TIPRL, SLC7A7, SERINC5, FBXO25, FKBP1A, H4C11, S1PR4, DDX49, DUSP6, DCTN1, GLI4, FNBP1, LSR, ZKSCAN1, CPNE1, ZFYVE9, PDXK, PPP2R5B, SSH2, WBP2NL, SLC16A1, TSPO, CD3G, SNX15, TIMM17B, MOB3A, TSSC4, PAOX, ZNF532, ANKRD39, CDKN1C, NLRC5, RPL39L, TMEM25, CALML4, LRRC25, H3C10, AKR7A2, LPIN2, ZBTB38, BRI3, RNPEP, TPBGL, FHOD1, GPR137B, ECHDC2, KNTC1, CORO1A, SEMA4F, PUSL1, ADGRE1, BICRAL, TMEM71, H2AC21, TBC1D12, PARP1, NFYC, IFNLR1, SNX4, MYBL2, B3GALT4, DHRS3, PDXP, TRIO, KCTD18, ZFP36, MICU1, IFI30, IPO13, ZNF607, SOCS7, CSRP1, BARD1, XPO6, AIFM3, MYPOP, IFFO1, RABL2A, APBA3, WIPI1, ZCCHC17, EXD3, NDUFAF3, KRTAP12-3, ATP5F1D, ADRM1, FBXO42, ZNF20, RSBN1, SHARPIN, FNTA, SRSF1, DYNLRB1, UBA3, ZNF75A, PNKP, CCDC134, ZNG1F, NOL12, B4GALT1, TUBGCP2, LEMD2, UBE2D2, ZNF81, KNSTRN, SCARB2, TST, HES6, SYNM, CCDC24, DDX51, RHOB, ZNHIT2, TTC13, ADPRS, CORO1B, FOXK1, COX7A2L, GOLIM4, CADM1, SFMBT2, CSRNP1, CDK4, DHFR2, ATP6V0E2, ZNF761, PTK2, ARRB1, ZNF442, MECP2, SCUBE3, DCP1B, GPATCH2L, UNKL, NCKIPSD, EPS15, ZNF426, EXOSC4, AMIGO3, TLE2, L1TD1, FAM110A, ZNF213, MIEF2, MS4A4A, OXLD1, ZNF593, CCDC107, DNAAF5, ALDH3B1, H2BC9, R3HDM4, ZNF674, TBCE, PSMA7, ITGAL, DGKA, QTRT1, MARCHF2, DDX24, DGCR6L, COQ9, CHERP, ZNF41, MACROD2, WDR46, BLVRB, ACP1, KRT86, HINFP, PGP, ZNF513, SLC30A4, PLBD1, NAXE, URI1, KIF19, KIR2DL3, IRF4, ZFY, LTBR, DEGS2, ZNF544, ZNF688, SPIN3, MOV10, ELP6, FGF11, H4C1, UBXN1, ERGIC1, EEF2K, LCMT2, EFNA4, PHPT1, HSDL2, CSF1R, LYSMD2, UCK1, DYNC2I2, SLC25A35, TTK, SLC20A2, PPM1D, NDUFB7, ZDHHC11, SUMF1, C19orf38, TBC1D5, OAS1, GABRR1, FTL, APPL2, RASSF7, H4C16, PRICKLE3, CLK4, IFFO2, CHP1, PABPC1, SPPL3, SLC2A11, ZMYND15, AHCY, CXCL16, DRAM2, ZSWIM4, MT1E, CYP4F3, YWHAG, LONRF3, PVRIG, HK3, FTSJ1, WDR82, AIG1, CD200R1, LST1, RASSF1, ZNF841, NFKB1, NUGGC, FBXO44, SLC38A1, SGSM3, LRMDA, VIPAS39, DOCK7, SPATA6, SAFB, TOMM40L, ZNF563, PITPNB, COX17, ZNF77, GBP4, VTN, ZNF253, C1orf50, TMTC1, GABARAPL1, HPS1, NEIL1, USP44, MTHFR, GPR171, WBP11, ARHGAP32, IDUA, NFRKB, FPGS, RPL13, FSD1, STK32C, ANKRD13D, ZNF69, GLB1L2, ZKSCAN4, PLAAT5, BRF2, F2R, NPHP4, AASS, PRX, C19orf73, FOXRED1, DCAF11, ATG4B, H3C4, RPS19BP1, GLA, BRD4, SNED1, TONSL, FTH1, TAB2, FAM229B, UBE3A, MAFB, PPAN, AAK1, RNLS, NLN, BCL2L2, POMGNT2, DHRS1, TBC1D9B, SDF2L1, CLEC4F, HNRNPLL, CYBC1, KCNAB2, ASMTL, CCNF, RFC2, RSU1, FAM234B, EXOSC1, GTSF1, ABI3, MRPS26, MICOS13, SIK2, ZNF675, CAB39, OSBPL5, TMEM179B, IFT27, NT5M, LGALS9, MIIP, PLEKHM1, TIPIN, DGCR6, FAM89B, NRSN2, SERPINA1, POLR2C, PRPF8, BPGM, PTK2B, TSPYL2, PPP1R37, PLCG2, THAP4, POU2F2, EFHD1, DHRS13, TUBA1C, SLC25A10, HAGH, MORN2, GPR82, RABL3, DUS1L, NME4, B3GALNT2, AGGF1, DGKG, TMEM234, PHF1, ZNF444, TIPE1, USP9Y, ZFYVE27, CAMSAP1, LY9, RTL8A, SDF4, S100A9, DFFA, HAUS1, CERS4, H3C6, TMEM147, DGLUCY, GTF2H2C, PICK1, TMEM132C, TSEN34, CAND2, ZNF284, TRIM4, CFAP410, ZNF511, IFNGR2, ZNF778, SPIDR, LILRA5, PCDHGB6, CAD, MTMR14, TCF25, WWTR1, FTO, SLX9, HIC2, ITGB1, PARP10, C16orf95, RNF115, CABP4, USP4, MFNG, LIMS1, CAPN10, ZNF747, MRAS, GADD45GIP1, U2AF1, H3C1, MRPS24, RPS6KA4, BOLA1, ASB1, BLOC1S3, RHOBTB2, GMPR2, RPL7, SMIM7, TRAPPC5, STAU2, PDCD4, CHKA, SRD5A3, WDR41, SLBP, COG2, SIRT6, MBLAC2, ABRACL, PFKFB4, ACTL10, CCDC28B, TADA3, CD300LF, OTUD7B, S100A8, C19orf25, KLRG1, PLEKHA4, MCOLN1, ATP5PD, PLIN3, HSPA4, NDUFB11, TBCD, C5AR2, PRR4, RNASEH2C, ZNF571, NEO1, ACVR1, GIPC1, GPBAR1, MORC2, TLNRD1, STX17, ZC3H12A, S100Z, MRPL55, CFD, CCNT2, ERAP2, BACE2, ST14, UPK3BL1, ANXA1, OAT, ALAS1, H4C12, RELB, JUN, PYGB, HDAC9, STPG2, LZIC, ABTB1, CD2BP2, TUFM, EPB41L5, GAS7, PDCD1LG2, NLRP2, PLEKHO2, TPPP3, CTDSP1, PACS2, UACA, TELO2, ANKRD40, RNASE2, SLC68A1, PFAS, FCER1A, COMMD7, CCZ1B, GALNT12, WDFY1, TMED1, MCRIP1, HPD, SGF29, HDHD5, LSM2, LRRC28, H4C9, ACP5, DDX3Y, ZBTB17, CDKN2AIP, ETFB, SHFL, TIMM13, ZNF200, NOSIP, HNRNPD, ATG101, ST6GALNAC4, CIAO2B, LYL1, SLC31A1, AIF1, SLC46A2, PPP1R12C, KDM5D, NUDT14, ACVR1B, ZNF438, WEE1, UBE2E2, ZNF684, SPRING1, IKBKB, PPP1R2, PSMB10, SPSB3, NFE2L3, EPB41L3, TEN1, RINL, SLC39A14, H1-2, GPR135, ITPRIPL2, UCKL1, AKR7A3, PDK4, STYXL1, NTHL1, ID2, DPH1, TMEM53, ZNF768, USF1, MAPK8IP3, FBXO46, ERBB2, P2RY1, CYBA, CTSD, HS3ST3B1, SPECC1, RMND1, KIF24, C16orf54, LILRA3, CCDC9, F13A1, NFKBIL1, PYCARD, TRPM2, FAM193B, MELK, WDR18, H4C2, RTN1, TMEM231, APRT, SNX21, FAH, TBC1D31, ZNF835, CA11, H3C11, TRMT61A, PTRH1, RILPL2, PHB1, ECE1, DALRD3, LSM10, SPATS2L, SMIM29, TMED9, AARS2, NDUFB2, KIAA1191, ADAM19, ADCK2, TRAPPC6B, NOMO2, SMARCE1, TSSK6, KCTD17, TXNL4A, ZNF736, KCNA6, DXO, SH2B2, FDX1, FARS2, COX5A, GPALPP1, ROGDI, ADAMTS14, SLC2A6, MLST8, ROMO1, FASTK, RBM12, COA1, ZBTB5, CD99L2, ZNF124, PTTG1IP, PIP5K1C, PNKD, HEXB, ARHGAP8, BOP1, OBSCN, LMTK1, ZNF367, FAM3C, VWA3A, PPARD, DTX2, KLF13, PUDP, AKIRIN2, PPP1R9A, ECSIT, DTHD1, LSM6, NCF4, DOK7, JAK3, HCFC1R1, ITGAD, SNRNP200, TRAP1, CHN2, RUVBL2, MDFIC, HERPUD2, NUDT18, TRIM9, ZNF528, CKB, XKR8, DNAJC4, MRPL28, MCC, RNF207, DOCK2, DOK1, AGAP1, GAS2, NGFR, PASK, RAB3D, NCKAP5L, DRAM1, PCDH1, TMEM63C, NUBP2, MYO10, JMJD4, GNAO1, TTC19, BST2, BRMS1, ATP23, KRABD4, PRR12, ALDH2, TMEM229B, MSN, ZNF431, CCDC102B, NOP10, NFKBID, KMO, NCKAP1L, SHMT1, TNFRSF10C, RAD51C, TXN2, PTGES3, CEP85, VWA5A, RIOX1, H3C12, LRRC14, GTF2IRD2B, ACTR8, DAGLB, NTAN1, SHKBP1, ZFR2, LAPTM4B, ZNF398, NQO2, ADRB2, PRADC1, MST1, ZNF569, ENC1, FLVCR2, MGAT2, UBE2S, ARHGAP17, EML2, ANKS3, GTF2H2, FZD8, TMEM219, ZDHHC3, TCP11L2, ZNF506, RPS4Y1, TMC6, ECH1, OXNAD1, RNF144B, PRSS57, OGFOD3, TRAPPC13, MOSPD3, FGD2, BRSK1, RAB4B, SP2, PDE4A, TTYH3, RHOC, RNF215, FBXL12, SIRT4, CLN6, H2AC7, ABL1, PPP2R1A, TFAP4, ATP1A1, PIGT, DNAJC5, NAXD, ZNF347, PRPF38B, CACNB3, TOP1MT, CHD4, BOLA2B, GET3, CISD3, NDUFS7, FSIP1, CLEC16A, SLC7A6OS, B9D2, LRRC43, ALCAM, CEP57, POLM, RAB28, IER3, FABP5, JAZF1, H2AC13, ARHGAP4, TARBP2, ZC3HC1, CORO2A, NFATC1, TRIM11, ZNF738, TNFAIP3, ASXL1, TRAPPC9, ZNF169, CD68, TNFRSF10B, TP53I13, TMEM141, NAIP, CTSF, MAD1L1, NCDN, PHF21A, AKT1, CD82, IRF2BP2, THOP1, CYBB, OST4, SNRPD2, LY6E, GP6, LYPD2, CCDC85C, HMOX1, B9D1, EPS8, KRTAP5-1, RUSF1, PLXNB2, ZNF655, H2BC26, ZNF703, NLRP6, UNC119, BPHL, STXBP2, FAM3A, PIKFYVE, LRP1, WDR59, MAD2L2, GBGT1, PEX10, UQCC1, GOLPH3, DYNC1LI2, YPEL1, BRF1, MATCAP1, H2AC17, LYG1, SYT11, MYCL, SCMH1, SECTM1, TMX1, TRIM35, RNASE6, SIGLEC11, KLHDC7B, SPTBN1, POLR2L, CEP250, NEDD8, FFAR2, ISG15, NOLC1, WDR1, LCORL, NUDT22, MRPL14, XPC, TNFRSF9, ATP2A3, BUB1B, GGACT, DHTKD1, NUDC, TRAF3, FBXO31, H4C8, NCAPH2, THAP8, ARFGAP1, L3MBTL4, ATP6V1D, TYK2, ZNF485, SORT1, ICAM4, MAP4K3, PHYKPL, H2BC15, PRMT7, TSR3, AP2S1, FTSJ3, ZDHHC4, RASL11A, OTULINL, GRK3, KDM2A, RDH13, MOK, WDFY2, DBNDD2, LILRA2, FBXW4, STX6, NUDT11, BRD3, TYMP, AGAP3, SYNGR1, SNAI3, DHDDS, SLC30A7, GMPR, STMN3, RIT1, BCL2L12, ZNF524, TBC1D10C, CLPP, STAT2, CCDC71, RAB38, KIAA0513, NPM3, PCYT2, ZNF727, TPCN1, LIPN, IGFBP6, FPR1, TAB1, SCAP, KNDC1, KCTD7, ZNF90, FIBP, TBL3, ACTG1, FCER1G, PRDX5, THEMIS, FARSA, BATF3, PEPD, FNDC3B, DNAJC8, LAGE3, NACC2, SPAST, SLC75A1, JUP, TPST1, SLC66A2, CAMK2N1, ZC3H18, TCEA3, IRAK3, CRTC3, WDR62, TRMT1, SH3BP2, ALDH4A1, CTSL, GMIP, PTP4A3, RRP12, SERPINE2, H2AC25, C1QTNF3, SIDT2, DOK4, HYAL2, TOX2, DNPEP, YDJC, VIPR2, H3C13, CLN8, RBFA, TEDC1, TRIM3, TNIP3, SMARCC1, SBDS, P2RY10, GRHPR, HMGB2, SLC38A10, GZMM, KLF16, TRERF1, MMP17, NAA38, DPH5, VPS37C, PSENEN, PGS1, COX5B, NDEL1, RIN2, RPLP1, ABCD2, H4C13, TNNI2, CLC, KNOP1, ZNF883, PTS, GLE1, CCDC125, MICU3, CORO1C, DDX54, CCDC106, CD2, TK2, VPS25, CXXC1, RPS2, FANCG, RILP, ARHGAP30, RAB40C, GAA, TSLIG2, MS4A7, NIF3L1, METTL3, MMACHC, TUBGCP4, YWHAE, CHID1, SETBP1, IRF7, MYO18A, FBXO6, PPFIBP1, ABHD16A, CHMP6, RRAGB, GEMIN7, NR2F6, ZNF517, IGFBP2, ZNF583, CCND3, NLE1, HMCES, CCL5, GNB5, ZNF425, RIN1, ENTPD1, MUS81, MRPS2, SPRED1, H2BC21, ZNF366, HEXD, RAB11FIP5, PCDHGB5, GPX1, FDX2, IFI44, HS3ST3A1, IL1R2, CD9, TMEM120B, H4C5, COX4I1, BZW2, RBBP7, TNFRSF25, C19orf53, POU6F1, CD300C, AKR1E2, RALY, ITFG2, ATF3, PPM1F, CEBPA, DNPH1, SYNE3, VASP, MACROH2A2, REC8, DOK2, PLA2G15, CCAR2, ZNF584, GMPPB, MEMO1, CACNA2D3, MRPL2, RTL6, ADGRE2, DDT, PIK3C2B, NBEAL1, CTIF, ZNF625, ABCB8, PDIA5, PUF60, ABHD17A, PRMT5, PRH1, CD99, ZNF324, HES4, SLC9A7, LILRB2, UPF1, GORASP1, CYB561A3, HLA-DMB, GFRA2, VMO1, ZNF846, CCSER1, DHODH, SCARF1, KCTD15, GIMAP5, IARS2, H2AC16, PPP1R13L, ZAP70, PDCD7, CCDC85B, PKN3, SLC52A2, MYDGF, HBQ1, SBF1, PTPDC1, RNF7, NCF1, SPHK1, MVB12A, KCNA3, ZNF519, GPR150, RAB20, SRBD1, CDK20, GRAMD1B, CDC34, EARS2, SFXN5, FBXO45, CD300E, RFXANK, ILKAP, FGD6, CBLL1, NEK9, DNA2, PGPEP1, ATP5ME, HAUS5, CMTM3, WDR77, SIGLEC10, TEX264, HOXA10, NOA1, COG8, UBXN11, VAV1, C1orf122, RAC3, HINT2, MRNIP, RAP2B, C4orf46, BUD23, ZXDC, POP7, H2AC15, PRKCQ, CD3D, HYI, MCOLN2, NEK11, NUDT16L1, AATF, MS4A6A, DDX41, SPIN2B, CREM, TRIM8, OVCA2

Column: 18_2021_3822_MOESM3_ESM.xlsx-Table_S2f_Monocytes_-_RNAseq-Table_S2f_LATE_genes_detected_in_monocytes_using_RNAseq
Caption: Supplementary file3 (XLSX 469 KB)
Genes (1004): ADAT1, RTP4, C9orf78, FCMR, F5, ATPSCKMT, RARG, WIZ, TXNDC11, GNAI1, RIMOC1, SPG11, ADAM8, PARP12, RANBP1, CDCP1, BST2, FOXN3, COX15, FAH, NUB1, KLHL6, ZBTB11, TNFRSF10C, RHOG, NUP93, SPATC1, ZNF112, PSKH1, MAGEF1, CEP192, ZBTB33, RPS19BP1, MN1, IFI44L, SERTAD2, ATP5MG, ANP32A, ZNF548, UBXN1, PROSER3, CD101, TJAP1, HERC5, FHL3, XAF1, NMRAL1, CASP7, CHD1, CMKLR1, COL9A3, MARCO, NUDCD2, RPS6KA2, GPR174, NR2C1, ACTL6A, NCF2, OSBPL5, ALPK1, OPLAH, IL7R, SLC2A1, WDR27, FBXO10, SMIM20, ZNF236, CCDC127, CFAP97, KMT5A, IL17RA, MAP1LC3A, DTX3L, GALNT2, TAPBPL, MOAP1, ACSF3, PSME3, JKAMP, TWSG1, ZNF626, ASPSCR1, UBQLN1, CMPK1, PLCB3, RFT1, MYO10, LPCAT2, EP400, B4GALT5, TMEM81, CASP8, PXYLP1, OAS3, ITGA6, PADI2, THOC6, STX1B, TMED8, IPO4, RPS4Y1, AGBL5, RAB11FIP4, UNC45A, ST3GAL5, CLINT1, ZNF202, GATD1, MSH6, PDCD4, LAMTOR1, SMTN, HLTF, SMARCA4, SNRPC, PEDS1, CXXC5, DNPH1, ZNF692, SLC67A2, MICU2, SNRNP35, P2RY8, PAK2, CTDP1, ICMT, TANK, EPS15L1, ATG101, PDE4A, SSB, ZNF331, ATAD5, PRPF19, ZNF134, MPZL1, PIP4K2A, SLC28A3, HTRA1, VILL, SEMA6B, PLEK, FAU, ZNF251, MARCKS, RPS28, COX6B1, VPS13A, ST6GALNAC3, NRAS, SAV1, ZNF599, MZT2A, ITGAV, CSNK1D, SKA2, EPN2, CD99, H4C8, GGCT, GPX3, PTDSS1, TARDBP, SMCHD1, SCYL1, BLOC1S1, PSMC1, ZFYVE19, MITD1, CLPTM1L, INSR, GPATCH3, IMPA1, PIN1, FBXO48, RBM47, EWSR1, GDAP1, ZNF639, RABEP2, PPP1R12C, CYP4F3, CCDC175, ARHGAP17, IL18, H2BC14, FHIT, SIRPB2, B4GALT6, PNPLA6, STX17, MAB21L2, TOMM22, MSL1, H3-3B, LRG1, PHF20, SPARC, IFIT1, DDX55, CD47, IFI44, EIF2AK4, SLC38A10, TATDN3, ABL1, SRRM1, APLF, RAB21, OAS2, S100A12, TXNRD3, LAPTM4A, TBC1D10C, ZNF329, LEMD3, ABHD5, ZSCAN21, CD3D, PLEKHG2, UBE2E1, UBALD2, EPSTI1, COPB1, ASMTL, PARP9, ZDHHC1, IRS1, GTPBP2, BATF, CD300LF, HCFC2, SNED1, FLT3LG, APAF1, SCO2, CCDC125, ARHGEF12, RAD23B, OASL, BCCIP, INPP5K, NDEL1, HEXIM1, GRIK5, SLC50A1, C1orf54, CNPY4, RBM43, MTG2, ATXN7L3B, ISY1, RIC8A, FBXL18, ZNF277, LTBP3, PIGT, LXN, ARMH3, RUFY4, TSG101, MYBL1, BLOC1S6, FAM219B, UBR1, SUZ12, IQSEC2, TRAPPC1, TOP3B, SFSWAP, PDGFRB, LIN37, MICAL1, HSPBAP1, SEMA4C, SEL1L3, QTMAN, KYAT1, MKRN1, S1PR1, SYNE2, FSCN1, IL10RA, SCMH1, SP2, ZBTB2, DBNDD2, GGA2, LGALS3BP, ANKRD35, SLC30A9, PHTF1, ABTB2, CD300C, R3HCC1L, HEXD, LDHB, NIBAN2, MFSD12, NUTM2A, ZNF8, ASB13, KLHL42, COLQ, RAN, NELFA, AP3M2, HES4, RCOR1, GPR35, SMAD7, BCL2A1, NOC4L, C11orf58, TM6SF1, BTBD8, SEMA4B, CIMAP1B, AKAP17A, SMIM3, PLCD1, TMEM87A, CAPS, TYROBP, AKT1, COQ2, GTPBP6, FAM131B, LEO1, PLXNC1, GANAB, RCC1L, ZNF805, DYNLL1, DUSP12, CD2AP, PGRMC1, FCHSD2, ZNF598, NTNG2, IFI6, RASGRP1, ENTPD7, MTREX, C1GALT1, HERC1, PRXL2C, ZNRF1, ATF5, ATP8A1, RALGDS, ZDHHC14, ZNF487, HESX1, ORMDL3, ZSCAN26, NFKBIA, PBX2, THAP8, PLD4, ACVRL1, GLB1, TAMM41, ZCCHC24, SLC5A3, KLHDC3, POLE, PLEKHF2, RRAGC, DHX9, VRK2, MX1, RFWD3, KAT2B, RFC1, KHDC4, MAP2K4, ASF1A, RNF169, DCHS1, HIP1, NUDT19, SMIM7, MRPL34, PRLR, RSAD2, LRRFIP2, WDR83, TDRD3, GADD45B, RNF31, TNIP2, RUBCN, ATP13A1, STAT2, TSLIG1, ADAMTS6, HNRNPA3, ZDHHC7, ATG9A, TASL, TDRD9, ATP5F1E, SP1, PANK2, SGK3, EIF2D, ABRAXAS1, TUBA1B, AKR1B1, PRMT9, KDSR, SCCPDH, LRPAP1, STX16, PPM1A, MPV17L, SENP2, ETV5, IFIT5, TMEM109, VAV1, CCL2, USP9Y, LMAN1, PPDPF, PLAUR, TGIF2, SLC26A2, PTAFR, RBM14, MTCL2, TMTC4, IFI35, IRF2, PKD1, H1-2, PSME2, NDUFS5, MIIP, HOXB2, CACUL1, LARS1, NFYC, RNF138, PRKCH, BRAT1, CD109, UVSSA, UNC93B1, GLIPR2, AGRN, DDX59, DDX3Y, DAGLA, RHOQ, UBE3B, IFFO2, MICU1, DCP2, FBXO45, SHPRH, KCTD15, MAP3K10, USP18, CXCR2, NDRG2, ANO5, MTCH1, GNA15, ACIN1, GUK1, C1orf226, TMEM8B, CUL1, FLOT1, CSRNP2, CCT8, S100A11, PCTP, DHX58, TTC9, MED14, TBC1D12, CLEC11A, SLC35B4, ZNF697, NHERF1, SUGP1, RNASE1, UBALD1, EPC2, DYNC2H1, NDUFA3, SPTBN1, WWC2, ISG15, OGDH, TRAM2, HPF1, PDE6D, LBR, TIMM21, SERPING1, PRCC, PACSIN2, IL15, ZNF317, CD84, USE1, FLT3, STYX, RSRC2, HSPA8, CFB, SIPA1L3, CEP350, STARD7, ELL3, PDCD7, FBP1, GPR82, TMEM123, MED4, MVB12A, HAUS1, DRG2, H4C6, ZNF2, GMPR, ALOX15B, RASSF8, IFI16, GFRA2, ZNF568, NDUFA10, CST7, SLC35G5, SH3BP4, CA13, FRMD3, QNG1, HPDL, NCAPH2, NOTCH3, R3HDM1, TNS1, TMEM160, SIGLEC1, RUMY4, NUTF2, SLC7A6, ISCU, KDM5D, ADCY3, ATF3, C4orf46, RGS10, C18orf32, EPS8L1, NDUFS8, SNX8, HDAC6, JOSD2, ICOSLG, CSTA, HPD, SMC6, PDE4DIP, ABHD10, ARHGAP4, SLC39A1, DEPDC1, FIP1L1, SRD5A3, DGLUCY, KLF13, MYO1G, NDUFV3, ZNF543, VPS35, KANSL3, FBXO44, SP100, ZNF257, MMAA, GPSM2, AMACR, SLC35A2, KCNN4, SEC23IP, RAB11A, GPX7, PPM1K, AURKAIP1, SFMBT1, CCZ1B, KLK1, NAV1, HERC6, CMTR1, PPTC7, ARHGAP11B, RPL35A, ZNF197, PSMB9, TRIM22, TCF7L2, LYG1, VPS13C, SORL1, STT3B, TYMP, TIMM22, CHMP2B, LY6E, FAM221A, NBEA, RUMY1, PTGES3, TASOR, ZNF154, LRRC8B, SHISA4, MED31, CD2, LETM1, CHTF8, CKAP4, PABPC3, MAPDA, DDX60L, EPM2AIP1, NINJ1, P4HTM, PITPNB, GPR27, CAMKK1, TMEM150A, SHFL, PLCXD1, RNF213, AVL9, JMJD1C, SET, RNF14, PTPRC, PARP16, HSH2D, TMEM138, MIS18A, LPIN2, MPHOSPH10, TRIM5, DIS3L, VN1R1, BHLHE40, P2RX5, CPD, CRTAP, CKLF, FOXK2, RPL7, COA5, ENC1, DHRSX, TESC, ABTB3, GRSF1, CCNG2, VPS33B, RIGI, SUMF1, FKBP1B, RPL37, PTGS1, KRTCAP2, EEF1B2, IKBKE, PPP2R3B, YPEL4, PABIR1, CEMP1, FEM1C, ATG7, RBBP4, EIF4E3, DNMT3A, NAALADL1, SYNGAP1, EXOC8, PTRH2, CFLAR, PAOX, IFIT3, PTMA, CXCL10, TBP, WDR13, P2RY2, CD3E, MBTPS2, NR2F6, MTRFR, LYPD2, OTULINL, ENOX2, LAP3, SPECC1, ITM2A, H4C2, IL3RA, ATP6V1E2, MIB1, LDHA, CAB39, ATIC, PEX3, PLEKHM1, PRKCZ, KLHL9, B3GNT5, NSUN3, NDUFB2, ERGIC2, NANP, SIRPA, MAPK13, XXYLT1, TBC1D32, GTF2A1, UGGT2, IFIT2, SIKE1, SNAPC3, DMAC2L, STIP1, STAT1, TAP2, TTLL12, GBP5, DERL1, UBA52, SULT1B1, IDH3A, RHOF, PCYOX1, TOR1B, WBP1, REL, MT2A, INTS6, FCHO2, PNPT1, GOLM1, PRDX4, ZNF530, LPAR6, CMTM4, STAT5B, SOS1, C19orf53, INAFM1, ATP6V1D, NBN, RPS15, RANGRF, TTC21A, SETD3, MLX, MRPL40, AEBP2, LRMDA, SP110, PLXND1, RAVER2, ZNF862, PARVB, CSF2RA, UCP3, ADORA2A, FLNB, LANCL2, FYCO1, GTPBP1, ZBTB6, DDO, ERAP1, METTL13, ACER3, LITAF, SRP68, EEIG1, CCDC159, RREB1, SFXN3, PRF1, PAXX, LTB, STK10, CYTH3, CEP164, PARD6A, PET100, RPL11, PEAK1, DHRS1, FANCE, SSR4, UBXN2A, FAM124B, KDM7A, PSMA6, SLC25A3, GARNL3, MAST3, ATAT1, HELZ2, AREL1, RAE1, FOXO4, SPC24, ZNF71, ZYG11B, ARHGAP45, PLAGL2, ARL2BP, CDK5RAP3, GLB1L, RNMT, RAB40C, WDR74, HMGB2, MED19, SBNO1, ITGB1, MT1F, MED13, CCDC86, LGALS12, C1orf21, CEP162, SLU7, TRAPPC12, INTS15, RABGGTB, ENDOG, DDX60, NDRG3, CC2D1A, PEBP1, ZBP1, ABHD8, MRM3, PIGG, AHCY, VSIG10L, MAK, DBF4B, POR, SNRPD2, GFM2, TRIM25, C11orf21, SNAPC2, SAMD9L, STMN3, TIMP2, DDX56, FUCA2, CCND2, KYAT3, NOB1, CCDC97, SLFN5, EIF2AK2, TBX19, PARP14, WDCP, TMC6, VPS16, TMEM273, BLM, UQCRC1, ADAR, PRKCB, ABCA3, ZSCAN32, FBXO21, LIMA1, SAP30, ENTPD5, PI4K2B, SGO2, TRIM61, NDUFAF6, ING5, H6PD, RNF144B, NPHP3, NDST2, SFXN1, VCF1, RAB39A, CYTL1, SEPTIN8, GPNMB, DDX28, MVP, IL27, ANKH, CRELD1, ANAPC13, CRAT, FFAR4, ROGDI, CLK2, CLEC17A, PRKRIP1, STK32B, DCP1A, NSUN2, NOP9, FRS3, TREX1, ZFY, ZNF263, H2AC12, NLRC5, MASTL, ISOC1, CDIN1, RPSA2, C2, SAMD3, MARVELD1, SLC67A1, PARP10, SNAPC1, EPHB3, SMIM29, TMEM131L, SLC25A15, UBXN2B, CD226, LGALS2, KLRG1, TAF1C, ATP10A, PIGA, TRIM14, CMPK2, SLC48A1, LAIR1, S100Z, RPLP1, SUMO1, RCAN1, ACOT11, GALK2, MRRF, DDA1, LPCAT4, BORCS6, ACSS1, AAMP, TDRD7, ZNF148, RPL28, PTPMT1, DYNC1LI2, JAK2, TBKBP1, ZKSCAN7, PROSER2, HMCES, ZFP36, GINS4, DHRS11, IFIH1, CISD3, PDCL3, NDUFB6, TMED2, BORA, EIF1AY, DNASE1L1, MX2, CSNK2A2, TRIAP1, DNAJB6, RTCB, TSC22D4, RELL1, MPI, ZNF615, MOSPD2, TRPM4, IRF7, KLHL22, CRHBP, CHD4, ATMIN, PSMD3
